Source: Rummagene, which extracts columns of genes from supplementary tables. Genes are given as human symbols even where the study used another organism, and not in the table's order.

Genes (400): H3-4, OR51B5, ADAMTSL1, ISG15, IFI16, RANBP3L, ASB18, CCL24, SH3GL3, SLAMF9, GPRASP2, APOBR, UGT2A3, SRGAP2C, HCRTR1, ZBTB8B, BTK, SH2D3C, TMEM255B, SERPING1, DNAH2, MATN1, HSD11B1, KLHL10, CRABP1, RORC, OSM, CCDC185, GNLY, TEX44, SPATA31E1, IFNA1, PAPOLB, DUSP26, FRG2B, NXPH2, IGF2, SULT1C4, KEL, DCST2, PKD2L2, VSTM2B, SLC24A4, RAB6D, C1QTNF8, SLITRK4, PCDHGB7, NKX2-3, RTN1, SHANK1, GALR3, HELZ2, BTN1A1, CETP, CBY2, ANKRD31, HYPK, POSTN, GABRR2, TDRD12, NOS2, CCDC63, MC4R, MCF2, SMC1B, CYP27A1, PDE1A, MLN, PPP1R1C, IFI6, RASSF9, SMTNL1, ALDOB, CDC20B, UBXN10, DLK1, SPSB4, GPR25, SNCAIP, PCDH10, APOL3, ADRA2A, DMD, NELL2, SH3GL2, UBA7, RAI2, IRF9, H2BC13, TMEM26, LMOD3, OAS2, POU3F3, TMEM232, DUOXA2, METTL24, SLFN12, FUT1, CXCR5, C8orf34, ELOVL3, DYNLT2, EGR1, SERPINB4, DISC1, MMP10, CHGA, OAS1, MUCL3, MMP1, ODF1, CD300C, WNT16, FAM133B, P2RX3, SERPINB3, BPIFB1, PLEKHA4, BTBD17, CCDC17, IFI27, LRRC34, PATE4, FOXP2, SRMS, MAPK4, UGT2B7, NUP210L, DEUP1, RAG2, FAM180B, PIWIL2, FLG2, MAL2, SCGB1A1, GDF6, CCR6, IFIH1, SERPINE3, ISM2, SPATC1L, ODAPH, ZC3H11D, LEFTY1, DLX3, USP44, PMCH, CPNE5, NLRP12, CA7, NBPF11, IFITM1, BEST2, ELAVL3, EIF3C, IFIT3, SIGLEC14, IFIT2, MYO15A, PTGER2, FUT7, BST2, MYRIP, MILR1, MMEL1, LPAR4, C10orf62, GJB1, CLDN14, AARD, CST4, STON1-GTF2A1L, PGCKA1, SYCE3, KLHL38, FCER1G, GP5, SERPINB7, DDX60, ADHFE1, ZAR1, PSTPIP1, TENM4, CCDC8, GAS1, FXYD3, FUT3, PRSS56, BCL2L14, KCNT2, PCDHB16, TAFA3, MX1, SAMD10, GSTT2, OAS3, RIMS2, DHX58, IZUMO1R, BCL6B, PTGIR, TMEM266, MMP19, CHST5, CFAP47, LY9, CTAGE1, GSDMC, PCDHGC5, ZNF701, VWA3A, CFB, PAEP, TNFRSF4, SAMD9, USHBP1, THEMIS2, MYO3A, PCDHA10, BATF2, MYBPHL, PARP9, CNTN2, CARD16, CILP2, C4BPA, CMKLR2, TMEM278, TTYH1, NME8, CCDC158, DTX3L, P2RX2, CMPK2, LRRN3, SUN3, NHLRC4, SPOCK3, MYO7B, ZFP69, TMEM255A, NCAM2, TRIM14, KCNG2, PPP1R27, CCL20, IFIT1, GUCA2B, KRT27, NODAL, TNFSF8, KCNT1, ASIC4, MOGAT1, PURG, SP110, CNGA1, NTSR1, SLC6A20, ZNF600, REC8, GPR156, SEMA3D, IZUMO1, IL33, KLF15, PSG9, AKAP14, RSAD2, GNRHR, UGT2B4, PODN, EIF2AK2, CR1L, HAPLN2, APOA1, LGI2, H2BC15, CDRT15, EPSTI1, PRAP1, ZNF595, KRT222, MEIG1, TDRD5, OASL, EPHA7, PCDH20, PPP1R1A, STAT1, CALHM6, CLIC2, TMEM130, PF4, KCNJ2, OR10AD1, NPY5R, LAMP3, ACP3, CHADL, KRT4, UPB1, KRT6B, CREB3L1, LY75, TRPV6, CCL7, STAB1, LURAP1, RIGI, LRRTM2, VSTM1, CPSF4L, SLA, TICAM2, NT5C1B, PRELP, ARG1, CXCL12, SLC44A4, KCNJ6, ZNF154, ISL1, IGLON5, MX2, ZNF808, IL1B, CLVS1, IL9R, SPNS3, OTUD7A, C2CD4C, OR2B6, LTA, PRR18, PLSCR1, ATP12A, CLEC18C, TRABD2B, IL7R, AVPR2, IRF7, TPH1, IFI35, RTL1, PLCB2, ADCYAP1R1, CNBD2, ANKRD7, CXCL10, SPARCL1, GPC4, H4C2, CHP2, SFTPC, KRT40, GPR65, SLC16A8, GBP1, IL1A, CGB2, UNC93A, RIIAD1, NRN1L, NDNF, FAM194C, CSF3, SAA1, UTS2R, CFAP141, TMEM88, AQP4, SAMD9L, BTBD18, SPINK1, PI3, SHISA3, KRT2, STON1, HERC6, PARP10, ACOXL, TSPAN16, FGG, FBXO24, ROBO4, VPREB3, CALCB, GNGT2, ESPNL, MYO1H, IFI44, ZNF785, PROM1, MRGPRF, C19orf18, NKAIN3, GCK, C22orf15, CIART
Column: Table_2.docx-0-Gene_Symbol
Caption: volcano plots. Figure 4 shows the heatmaps showing genes expression of the DEGs ( **Supplemental file Table S2**)  Click here for additional data file

Genes (212): LNPEP, S1PR1, VDR, EGFR, PLN, TNF, CSDE1, MEF2A, PMP2, IL1B, CNR1, TIMM9, S100A6, SLC6A2, SRC, RDM1, WARS1, TRIM21, PPM1A, CAMK4, ZBTB21, PSENEN, F11, ADRA1A, POT1, HDAC7, SSTR5, LSS, AKR1C4, CITED2, MAGEA4, HPSE, ADORA1, HSD17B1, ACTA1, MMP13, ADRA1D, IRF4, SI, MAPK9, ADORA2A, ITPKC, GDI1, NLRP3, PRDX6, CASP3, HTR1A, GPT, SSTR2, TYR, RAB31, SQSTM1, RELA, NR1D2, EGLN3, RGS6, BCL2L1, MB, BCS1L, EGLN2, ROCK1, PSEN2, MDM2, FGF2, CYP2D6, AZGP1, F7, GLRA2, SOD1, NR2F2, LGALS3, ADAM17, CBL, NFKBIB, GYG1, USP19, ADRA2B, FPGS, IL2, NR3C2, TACR2, TNNC2, S100B, FGF1, SSTR4, ACR, DGCR8, USH1C, PTPRA, NFE2L2, MYO6, HTR2B, KRIT1, NCSTN, CXCR3, SLC10A2, MTOR, ADRB2, ADRA2A, HTR2C, TYMS, EGLN1, PIK3CA, PIP4K2C, MLNR, LGALS8, PTPN11, AKT1, CDK1, ADRA2C, PLA2G2A, USP14, MUC1, APH1B, FBXW7, DRD1, ABCB1, IL6, FES, ITGB3, FAAH, PIK3R1, MCAT, RARB, HMOX1, ACBD7, NFKBIA, PIK3CG, TPSG1, SCN2A, PIK3CD, APH1A, HSD17B4, OPRK1, GAD1, MPO, HSP90AA1, MMP2, DRD3, SUB1, CCNE1, HDAC6, MMP1, COG2, MS4A1, UAP1, SOD2, GALR3, LGALS4, PTAFR, MGAM, HTR2A, AKT2, GLRA1, TRPV1, GBA1, SLC5A1, ARHGAP11A, PTPN2, PADI1, TAF13, MSX2, MSN, KYNU, SSTR1, SYNCRIP, STARD5, CA9, SLC5A2, LAP3, SDHA, CA12, HTR6, SELL, ATP2A2, SSTR3, SELP, ATP1A1, NMRK1, CNR2, SF3B3, F10, PSEN1, NR1I3, RORC, VAV3, AR, ARHGEF12, ARHGAP5, DTYMK, ANXA1, RPS6KA1, SLC6A4, SRP54, STAT3, GALM, GBP1, NPC2, VEGFA, PDK3, HBB, ADRB1, CLC, FDFT1, RAB7A, OPRD1, ERAP1, IGF2R, HTR1B, BAX, DRD2, ERAP2
Column: Table_1.docx-0-Target
Caption: from SwissTargetPrediction. After data de‐duplication, 282 potential targets were retained ( Figure 3 , **Supplemental file Table S1**)  Click here for additional data file

Genes (9): GBP1, ADRB2, ADORA2A, NLRP3, IL1A, PTAFR, TNF, MMP13, IL6
Column: fphar-11-556984.nxml--Target
Caption: Rapamycin, Astragaloside IV showed weaker binding affinities to these targets ( Figure 8 ; **Table 2**)  The docking scores of Astragaloside IV and Rapamycin with key proteinsAstragaloside IVMMP13IL6GBP1ADRB2IL1PTAFRTNFADORA2ANLRP3NF-κB

Paper: PMC7525161
